Paper: PMC6006524
Source: Rummagene, which extracts columns of genes from supplementary tables. Genes are given as human symbols even where the study used another organism, and not in the table's order.

Column: main.nxml--Tissues
Caption: < 40. Symbol “++++++” describes genes at REU/mREU≥ 40 as shown in Table 1A, **Table 1B**  Tissue expression pattern of nMt ETC complex genes in 20 mouse tissuesNDUFA1NDUFA2NDUFA3NDUFA4*NDUFA5NDUFA6NDUFA7NDUFA8NDUFA9NDUFA10NDUFA11NDUFA12NDUFA13NDUFAB1NDUFB1NDUFB2NDUFB3NDUFB4NDUFB5NDUFB6NDUFB7NDUFB8NDUFB9NDUFB10NDUFB11NDUFC1NDUFC2NDUFS1NDUFS2NDUFS3NDUFS4NDUFS5NDUFS6NDUFS7NDUFS8NDUFV1NDUFV2NDUFV3SDHASDHBSDHCSDHDCYC1UQCR10UQCR11UQCRBUQCRC1UQCRC2UQCRFS1UQCRHUQCRQ
Genes (51): SDHD, NDUFA12, NDUFC1, NDUFB4, NDUFS6, NDUFA1, UQCR10, NDUFB3, UQCRFS1, NDUFS5, SDHA, NDUFA7, NDUFB2, NDUFS2, UQCRC1, NDUFA13, NDUFA5, NDUFS7, NDUFB8, NDUFB5, NDUFA10, NDUFS1, NDUFA6, NDUFC2, NDUFA11, NDUFB1, NDUFA3, NDUFA8, NDUFAB1, SDHB, NDUFA9, NDUFB10, UQCRH, UQCRB, UQCR11, NDUFS4, NDUFA2, UQCRC2, NDUFV2, COXFA4, SDHC, NDUFV1, NDUFV3, NDUFB9, NDUFS8, NDUFS3, CYC1, NDUFB6, UQCRQ, NDUFB11, NDUFB7
